Paper: PMC8502066
Source: Rummagene, which extracts columns of genes from supplementary tables. Genes are given as human symbols even where the study used another organism, and not in the table's order.

Column: jir-14-5111.nxml--Gene_Name
Caption: Mix (10 μL), the cDNA template (1 μL), and the upstream and downstream primers (**Tables 1**)  Sequences of Primers Used in This StudySOD1SOD2CATγ-GCSGSH-PxNrf2IL-6TNF-αGAPDH
Genes (5): CAT GAPDH IL6 SOD1 SOD2
